Gene lists read by software from the paper's tables and supplementary files (Rummagene). Names were converted to human gene symbols, whatever the organism studied; row order is not kept.

Genes (1350): H3-3A, NCKAP1, SLK, TRIP6, VEGFB, RING1, ARFGEF1, RUVBL1, AFAP1, PPA2, TXNDC12, SERP1, PITPNM1, PCSK1N, GDI1, MYH9, SUN2, CRIP1, HOXC8, RBM42, SCD, SLC25A29, CERS6, ULBP1, BTG1, TPRKB, ID2, EIF2AK2, EHBP1, ARPC4, PTAR1, ATN1, TMEM54, MTA2, BCL11B, GTSF1, ACTG1, BMI1, ANGPTL4, ARPC3, RPN1, MAGED1, AURKA, SUMF1, JMJD8, RAPH1, CABLES1, DPPA5, MAP3K6, AGRN, MRPL24, LAD1, COL18A1, GLTP, SLC7A5, CYB5R2, CERT1, YWHAB, MPDZ, TP53INP1, TOMM20, SH3YL1, TMEM191B, CYB5R3, MSRA, IER5, MCCC1, PHLDA3, TPST2, PSMC3, ACP1, TUBB4B, DYNC1I2, DECR1, ZNF589, ESYT2, FEZ2, G3BP2, SGK1, LBH, SPP1, TM9SF4, CHODL, NUAK1, PTDSS1, NBPF8, STK3, DYRK1A, DPEP3, OSBPL3, CMTM3, IL4R, MSRB2, FBXL12, LMNB2, ITPKB, ZFP64, HEY2, CEBPG, LUC7L3, OSBPL1A, NOL7, MCUR1, SLC38A1, DSTYK, MRPL23, EBF2, CAT, PCBD1, IL10RB, ZFAND6, CNN2, DMRT1, PARD6G, COCH, EXOSC7, NDUFA11, DGUOK, TATDN1, EFNA1, HSPE1, SCRIB, PAM, KIF23, NAXE, PPP2R5C, PROM1, DBI, KIAA1191, HMGCS1, PLPP1, SLC52A2, ALDH2, SLITRK4, DDX59, VAV2, CALD1, AACS, FAM89A, ECI1, EGFR, ACAP2, MTMR9, METTL5, NME4, ZDHHC13, ERMP1, ATG4B, PRR11, RPS27L, HNRNPUL1, CDK2AP1, COPA, SMG5, PYGB, KDM3B, CDO1, SIPA1L2, TACC1, DHX9, PODXL, SKP1, PPP1R16B, PLEKHA1, ZSCAN2, HCAR1, RYK, PROS1, H2BC9, TAX1BP3, IDI1, CEP295, NAV1, CSTB, SLC25A44, USP3, KCNG1, RBM24, CALY, ZBTB22, NUCB1, IL13RA1, CD63, EPRS1, TMED10, MCL1, DIDO1, SIX4, RSPH10B, KHDC3L, UBXN2B, CST3, GLB1, WNT3, RBMS1, GPS1, TFAP2C, ATXN2, AKT1, GJA1, PON2, YAP1, UBE2C, ARHGEF7, MARCKS, CORO1C, PBK, HACD2, INTS1, DCTD, COLGALT1, ERICH1, CACNB2, GOLPH3L, STX5, SNX3, TSEN34, ARF1, CPSF1, ANKRD20A1, SLC25A43, DCK, KDELR2, IMPA2, TMSB10, SH3BP4, NDUFB3, GMPS, TRAM2, ATP6V1E1, DBNL, SPHK2, PPDPF, PDCD6, GPC3, CNIH4, PPP1R7, EML3, GRINA, UBE2E3, ACO1, ZNF672, CFAP36, TYSND1, MYADM, NR2F6, BAG3, CTNNA1, OLFM1, TFAP2A, BAIAP2L1, SORBS3, SNX10, SMC4, ACTN1, SPARC, NENF, CCND2, PVR, RAP2A, PTPRF, CLSTN1, ENOSF1, UQCRB, ATP8B2, NEDD8, CXCR4, NISCH, PRKDC, FSTL1, AIF1, LMTK3, TSHZ1, ADAP1, COL17A1, PRRX2, CHST7, TUBB3, ALS2, TMEM178A, CLPTM1L, SOX17, RTN4, FRMD6, PRDX5, FYTTD1, FBXO5, KCNK12, RAI1, TAX1BP1, UCP2, YWHAZ, ACAD11, DMAC2, DVL3, TINF2, PAGE4, BTG3, CTSB, PRAME, ERRFI1, ATP6V1B1, NKD2, FZD6, MDK, KCNIP4, ZDHHC6, SUSD2, SDF2L1, TNK2, RPRD1A, TIMP4, RNF216, TMEM150A, EGFLAM, SOD2, IGF2R, GDF3, NANOG, ARHGAP1, WFS1, RPS6KB2, RPL22, NCALD, D2HGDH, SMYD3, CYRIB, TPM1, ITGAV, FGF13, SOX18, UPF3A, ZWINT, ACTA1, DNLZ, ACTR3, TSEN15, CBS, PCMTD1, CNIH2, TCP1, IRX6, UBA5, SNF8, COX6B1, CCDC50, ZC2HC1A, PDE9A, CETN2, RASSF7, DNAJB1, ADA2, UBE2H, PCYOX1, MAP4K4, NUTF2, ENTREP3, RAD21, MRPL13, PSTPIP2, SPIDR, KANK1, MXRA7, RAB3B, UBQLN2, MTHFD1L, NAB1, CCT7, XPR1, BMPR2, PEA15, COL23A1, TENM4, ARHGAP28, PLK1, COPG1, MGAT1, ATP5MC2, MTMR3, TRIM28, TRIOBP, ZFP42, AGAP6, SLF1, USP34, ERGIC3, FOXK1, CHCHD6, PPIC, POGLUT3, CD151, TSPYL1, CAVIN1, PCID2, TARBP1, TET1, PTOV1, STT3B, SPSB2, PTK7, PCM1, EFR3A, LHPP, ATP1B3, VCAN, PXDN, DKK3, HNRNPAB, ZNF511, MGLL, ROR2, VIM, AGO2, ISL1, TGFBR3, H2AC19, BTBD2, SAT1, MOB4, TRIM2, SERPINE2, TSHZ3, ANOS1, NPC2, COL1A2, ARPC5, PLCD1, NDUFB6, TMEM109, APRT, ANAPC13, GLRX5, HLA-E, GAL, GNAI2, ALYREF, HTATIP2, RPL8, CCDC92, PRDM1, HSD17B12, TFG, MAD1L1, CD46, ZNF69, TCL1B, AHCTF1, ACTB, MSMO1, PSMG2, TM7SF2, TRAPPC12, ATF5, RBPMS, SACK1H, CRELD1, PSENEN, ITGB1, CTDSP2, SOWAHC, FNDC5, DAZAP2, CKAP5, DCTN1, ALKAL2, CDKN3, EIF3H, PIK3C2A, INPPL1, APOC1, RGPD2, TMEM134, TMEM185B, MRFAP1, ATP2A2, SIRPA, CNOT7, HAX1, FCGBP, NUCKS1, POLR2J3, GTF3C3, STK24, PYCARD, TJP3, UPK3BL1, FDPS, ZNF33B, CILK1, TMTC1, JTB, CDK5RAP2, RHOC, SLC16A5, PTDSS2, COX17, EFEMP1, COMMD3, TAC3, FAM171A1, POU5F1B, ADI1, RPRD2, TNFRSF10B, ITGB5, TIMP2, ZNF264, PIPOX, RAB40C, GAB2, SEMA6A, HAT1, DEGS1, RIPPLY3, PAF1, GPAA1, RBM3, ZC3H11B, VPS28, NANOS3, FTH1, PPARG, GRK2, SQLE, GLDC, NDUFS4, SDHA, SNX4, CUEDC1, LAMA4, RTL8C, AP3D1, MYO10, FBN3, ADAM8, DDIT4L, TMBIM6, RNF11, TMEM106C, B3GNT6, MOB1B, DDAH2, PAOX, SAC3D1, ANKRD36, ASIC1, WDR18, LAMC1, NDRG1, CACNB3, CCNG1, UHRF2, ZNF696, TMEM132D, DDHD2, EDEM1, RPUSD3, ACBD6, AKR1B1, ARHGAP23, ACTL6A, CTNNAL1, LAMP1, HMGCR, TYRO3, COMT, RNF145, EVL, WWC3, SMARCA1, ENTPD6, DERA, SPATS2L, PCED1A, MERTK, MED10, ULK1, PGRMC1, MRPL34, SNTB2, ACTN4, PLXNA1, FAM20A, NAV2, SPTAN1, CDCA2, ASIC2, TMEM51, PRMT1, ENO2, DEF8, SUMO3, MYO1B, SGCE, RFXANK, NBL1, HBA2, NUMB, TTC3, BRI3BP, ARL2BP, STMN3, GNAS, LIMS1, XRN2, ASMTL, WTIP, PCCB, ECHS1, SMARCA2, TSPAN18, NODAL, H2AC25, HSPA2, SSNA1, MAPK3, STAT1, FLNB, AP3M1, SOX15, GGH, PPP4R3B, NR2C2AP, CARD11, MVD, DCAF12, XAGE1B, WDR26, CCNE2, ACVR1, GGPS1, HEG1, CORO1A, NPFFR2, SERPINH1, VEZF1, TUBGCP2, GRHPR, KPNA2, PSEN2, WASL, LMNA, GSTA4, BCL7C, GALNT16, DYNLRB1, PSD3, LPCAT1, F11R, ANP32B, ZNF664, ARPC1A, FRMD8, VASH1, YPEL1, GYG2, ZNF74, PDGFA, LEFTY2, PPP1R18, HSD17B11, PNKP, CNPY3, DNAJB11, CCP110, WBP2, TMEM97, ELOC, TCP11L1, BLTP3A, LRP4, VPS37A, CDC50A, UBAC2, PSAP, PGK2, CHMP4B, FAM20B, BST2, LEMD2, TOP3B, DYNC1H1, CAPN1, SLC25A23, ACTR2, DPYSL2, CCNB1, SCG5, GLIPR2, XAGE1A, NDUFS8, PHF19, CACNA2D2, ADM, GSTP1, COPB2, FOXO4, HIC2, KYNU, TK1, STARD10, MSC, UNC119, PDPN, KIF20A, AHNAK, RILPL1, GCH1, SOSTDC1, ITGB1BP1, ID1, B3GNT2, AK3, IGF2BP2, PDCD10, ARID5B, EIPR1, ZIC2, ZNF217, ANKRD17, PCSK5, SKA2, RGPD1, TIA1, GLG1, CHAMP1, AHCY, POTEM, MYO6, CDKN2D, NGEF, GSTO2, ZNF532, RFC4, MCM8, LZTR1, LRRCC1, TMEM123, CBFB, RNF181, AP3M2, FDFT1, G6PD, TFRC, HNRNPH3, STAU1, CDH2, ENSA, MGST1, COMMD6, NNT, PIGT, POLR2I, SCYL1, TGOLN2, RASD1, DCAF7, OCIAD2, SLC3A2, ABHD12, SYT11, CANX, RBM23, PMM1, SYCP3, RNF144A, ACLY, DSTN, MFAP5, AZIN1, PPP1R1B, IRX2, GALC, XYLT2, ANXA2, VPS41, KIT, MRPS11, DCBLD2, PIN1, DNMT3B, HAGH, RAB5B, RNF7, KIAA0513, TMEM43, CSRNP1, LRRC41, BMPR1A, RPL39L, KIFAP3, MGMT, TMTC4, MICB, RBM4, RNASE1, FASN, CDC14B, UFC1, SYT7, COL4A1, PATE2, EPN1, DNMT3L, GMEB2, PLSCR3, TRPC6, ZSWIM6, GPR19, ZC3H3, ATP9A, ERP29, TLE5, PROM2, LDLR, INTS8, ATF3, PLD3, NUDT1, XAGE2, FANCG, DCTN3, STK39, FZD3, TMEM50B, EPCAM, SLITRK2, GYPC, HNRNPUL2, U2SURP, GIPC1, CTTN, KLRB1, POU5F1, NAGK, SPG21, NEFH, TAGLN, FRYL, CDC25B, LONRF1, CCNG2, NRXN2, ZNF135, NFE2L1, PRDX6, SDC2, ANKRD11, PRKX, EEF1G, TCEA1, SEC23B, SPC24, PFKL, TBCB, LRCH3, DHCR24, SERPINB9, CEBPD, LRPAP1, PEDS1, EIF5, CDC16, CD47, POLE4, VWA1, DENND10, PATL1, ZNF337, CHD7, SELENOT, GALNT6, LSM14A, NETO2, ACAT1, SACK1D, HDGF, HADH, DHX32, ATP5F1E, SLC4A8, SEC61A1, CMTM4, PHKB, PLAAT3, BPNT2, PKP4, YDJC, LPAR2, FAIM, PTK2, LRRN1, EDN1, H2AC20, REEP5, POTEF, GNG10, ARHGEF10, TMEM160, NAP1L4, CD24, MAPK1, SIGLEC12, CHMP5, MAP4K1, SMAGP, TCERG1L, CCNO, CHCHD7, GCA, MRPL41, PPM1F, H1-10, CMIP, SLC16A10, EFHD1, HPCAL1, NBPF20, ZMIZ1, CCAR2, KLHL9, ABHD8, RAB25, ALDH1A3, RUFY3, WDR1, KANK3, CASP2, SRGAP1, CPNE8, ZSWIM4, ERI1, MMP9, MTA1, PICALM, FNDC3B, NBPF3, SPARCL1, HSPD1, HABP4, WDR54, GPNMB, BOLA2, TANC1, DHTKD1, ANXA3, ARGLU1, DDRGK1, TBC1D9B, ZFYVE21, TYMS, TOMM5, TRAM1, SLC39A8, EGLN2, ITM2C, SIK1, CDK2, APH1A, BEX1, NTAQ1, IRAK1BP1, SRSF8, GANAB, FBXW11, DCTN6, FAM20C, RHPN2, CD81, ZSCAN18, H4C12, TUBB6, TMCO1, RAB3IP, RCN1, DBNDD1, PPP1R2, MITD1, ASPM, RALB, PI4KA, RPA1, IER3, RGS4, RPS6KA5, P3H2, SIGIRR, CWC27, ADGRG1, TMEM41A, LANCL1, HMG20B, ATAD2, RCN2, PSMA6, COL4A2, PREP, TNNT1, IARS1, SENP6, BIRC2, TACSTD2, RIC8A, PNKD, PLTP, ATP6V1B2, NBPF10, S100A10, CFP, ALKBH6, LRBA, PHGDH, TSPAN13, DERL1, CTSV, OTX1, TUFT1, CAP2, KTN1, TGIF1, ABCC4, TSPAN9, RTN3, NUSAP1, JUP, PTS, NOTCH3, NFIX, UBE2Q2, LIM2, PMP22, FAM9C, NIBAN2, HMGB2, CDH1, MCRIP1, MARCHF2, IPO9, FOLR1, OTOF, BLCAP, HSPH1, NCK2, SUCLA2, CSAD, GFRA1, ANAPC4, WBP1, GRB10, TRNP1, TTC31, DLGAP5, CCDC106, SOX2, WEE1, PUF60, COQ10B, NME2, CPVL, ALDH7A1, TUBB, BCL2L12, BICD1, DGCR6, CAPNS1, PIAS3, ODC1, ZYX, KLF4, MTPN, ZMAT3, AEN, RALY, EXD2, CPXM2, DCXR, MGAT3, KNTC1, MARCHF7, USP39, RNF130, RBMX, GFPT1, TRIB3, TPI1, DEDD2, GTF2E2, PLEKHG4, PPP6R2, NQO1, ELMO1, CARS1, CCDC102A, NEDD9, LSS, CTSC, TRAF3IP2, ZNF512, ADD3, WWP1, FNBP1, COX7A2, HDHD5, DHCR7, ADAMTS9, ING1, MACROH2A1, MDC1, COPE, DYNC2LI1, CSH2, PTTG1IP, RASSF2, ECHDC2, ANAPC11, HLTF, DPY19L4, TFDP1, SIVA1, AKIRIN1, CORO1B, CD38, HORMAD1, LCLAT1, FN3KRP, METRNL, ASPSCR1, MYL11, YEATS2, SLC35D2, ZNF467, P4HB, SLC41A3, PITX1, DGCR6L, TWSG1, TUBA1A, LAMA5, PTPN13, FARP1, TCL1A, PPFIBP1, LY6E, GALK1, ZNF83, LDOC1, PALM, CSRP1, MTIF2, PTMA, HNRNPA2B1, RBPJ, MELK, HNRNPLL, SPATA7, PTPRU, LYPLA1, SNU13, RENBP, BZW2, NDUFA12, SRGAP2, CXCL14, SLC25A1, PLOD1, PHLDA1, CD9, GCNT1, YTHDF1, FHOD1, DDB1, ALKBH7, CLTB, HESX1, MRPL43, SLC2A8, NFIB, LRRC23, WWC1, TPR, UROS, ASAP2, COL4A5, SLC25A16, NDUFAF3, ARL2, TBL1X, CFLAR, UBXN2A, UBE2L3, CLIP1, PATJ, CRTAP, SNRNP27, RAB15, MT1H, ATP6V1A, TRPT1, TBCD, CHPT1, UBE2V2, ISG15, CTXN1, RACGAP1, VAMP8, NCOA6, ITPRIP, TPX2, NRBP2, RUVBL2, ITGA6, OVOL2, PDGFC, IGF1, GSTA2, ARV1, CNR1, FNBP1L, ATP6AP1, LAMP2, TCEAL3, FBLN5, EBP, UBQLN4, RTN4R, FBXL18, SCAND1, PAK2, DHRS3, F2R, TMEM126A, IFNGR2, NFKB2, BCAT1, FBXO45, GMPR, RNPEP, RPS23, CYFIP2, ASNS, TNS3, DESI2, CYP2S1, ADGRL2, NDUFA3, CHMP2A, CYC1, NUP62, GAS6, MTHFD2, CDH4, S100A6, MZF1, CPNE1, MECOM, MAPK13, TM9SF2, MME, JPT1, PPIA, INTS9, KIFC1, HRAS, CPNE3, RANBP1, SLCO2A1, DPPA3, DTD1, LYN, STAT2, DCP2, CDH3, THOC3, FNTA, LPP, CLIC4, CIAO2B, MACROH2A2, PMF1, YPEL5, FNDC4, AP1M1, RAB2A, SPINT2, EEF1B2, LEFTY1, SARAF, ERC1, NBPF11, ACVR1B, POLB, POLR2J2, DAG1, RANBP3, RABGAP1, FAM3A, TYK2, STRADA, SLC9D1, ACSF2, OPLAH, ANKRD36B, FRAS1, TMEM14A, CALM1, PPP1CA, MXD4, ANLN, EXOSC8, SCARB2, TOP2B, RBMY1A1, RHOBTB3, STOM, ZMYND11, IGF2BP3, MND1, NECTIN2, MGST2, MYL9, TSG101, DCN, DCTN5, IGFBP7, STAU2, TMED2, TSPAN4, WTAP, ANKMY2, RUFY1, CD99, PRKCI, PPP1R15A, RGPD8, SRP14, BTF3L4, SH2D4A, ACSS2, SUMF2, NME1-NME2, HAND1, IMPDH1, EEF1D, CER1, TTC17, LAMB1, SRP54, NRCAM, STARD7, PFKM
Column: pgen.1005415.s008.xlsx-G_-_samples_differences-Unnamed_8

Genes (450): ITM2C, CFAP74, DERA, FABP5, PCSK5, CIB1, BCL11B, HACD2, NBPF8, HBA2, CD99, CALY, VCAN, RASSF2, RIPPLY3, LDB2, WDR26, MAGED1, SNURF, MME, ESYT2, TIMP2, VIM, IFITM1, SYT11, ZMIZ1, ITGAV, ENO2, PTPRF, FSTL1, ZIC2, LAMA5, GYPC, SYCP3, AHNAK, PDGFC, PTPRU, FNDC4, GAB2, SLC4A8, RASD1, CACNA2D2, AK3, ADAMTS9, CD38, NR2F2, COL4A5, SPARC, HRAS, ASNS, ASIC2, DOCK11, FNBP1, SMAGP, SOX17, ZNF280B, MGLL, TXNDC12, TMTC1, H2BC9, DDIT4L, HCAR1, CTSC, PDGFA, RACGAP1, ACTA1, PLIN2, ANGPTL4, CRABP1, PLOD1, ANOS1, INPPL1, LAMC1, HPDL, SMARCA1, LBH, SOX8, DACT1, FRAS1, PDPN, XAGE1B, SS18, HESX1, NAV1, CCDC50, APOC1, FRMD6, ADAP1, FNDC5, ADGRG1, LAD1, TMED10, EBF2, YAP1, MYH9, SUMF2, DBI, OTOF, PSTPIP2, ABCA1, PHLDA1, ECI1, MXRA7, S100A6, LHFPL4, RAB25, NBPF10, SFRP2, NBL1, BST2, CD24, WWC3, MGST1, GPX1, DPPA5, TMEM123, XAGE1A, RBM24, GRB10, ASAP2, PTPRZ1, SH2B3, MYLIP, ANXA2, PSEN2, HOXB2, AIF1, PARD6G, BTBD2, OVOL2, LEFTY2, PTK7, RBP1, COMT, FDFT1, NOTCH3, FRAT2, TM7SF2, SNRPN, MSC, CACNB3, SOSTDC1, VWA1, PRAG1, TENM4, NDRG1, CNIH2, CRABP2, DUSP5, GMPR, CYP26A1, DND1, BRI3BP, PNKD, TAC3, ZSCAN2, KHDC3L, GDF3, CCDC92, RTL8C, SMAD7, PRPH, AKT1, CDO1, RBM3, IGF1, PHLDA3, COCH, TFAP2C, EEF2K, AACS, DLK1, CYFIP2, RNPEP, NEFH, NETO2, NR5A2, PROM2, TACSTD2, JUP, SCD, HSPA1A, FYTTD1, ASH2L, RHOC, LYN, XAGE2, RILPL1, IRX6, SH3BP4, TTC3, NGEF, CRIP1, QPCT, NAV2, PFKFB3, PPP1R1B, BICD1, GPC3, KYNU, MYC, FGF19, EDN1, NMRK2, COL4A1, LAMB1, WNT3, GCH1, LRFN5, CDH2, ID2, IFI16, STMN3, FOLR1, UGP2, EGFLAM, GH1, PGRMC1, ATP6V1B1, KIT, TMEM178A, GPR19, MERTK, IL13RA1, ANAPC4, TBL1X, FGF2, SLC1A3, ASAP3, NEDD9, DCAF4, COL17A1, ATF5, ZNF296, TYMS, PTH1R, LEFTY1, COL7A1, FZD7, RNF130, EMP3, ACAT2, RPS24, TMEM54, ZFP42, KANK1, TMEM154, GALNT16, ZDHHC4, CHD7, RASL11B, RHOBTB3, TSPAN13, TCL1A, MCL1, JUN, PPARG, TMEM51, ADM, SRGAP1, DNMT3L, NRBP2, TTYH1, SLC25A29, GFRA1, TCERG1L, MGAT3, MRS2, MACROH2A1, LRCH4, RPS6KA5, UHRF2, PROM1, DPPA3, KHDC1L, GAS6, BEX1, CCND2, COL23A1, DPYSL3, CHODL, CNR1, ZNF398, GABRB3, FAM20A, LAMA4, VASH1, CPXM2, MSMO1, PRDM1, TMEM191B, SOD2, LMNB1, ACLY, COL18A1, GLIPR2, LRP4, TMEFF2, TUBGCP2, ARHGAP23, PITX1, KDM3B, P3H2, RNASE1, RAPH1, NTAQ1, LMNA, SHROOM4, NFIB, ZFHX3, NPTX2, NRXN2, JARID2, FOS, ROR2, NCALD, ATN1, CSAD, RPUSD3, GCNT2, ADD3, RAI1, CUEDC1, RPRM, RGS2, FCGBP, PLAU, KCNIP4, HMG20B, ZNF511, GAL, TRIM2, SLC39A8, HDGFL1, NIBAN2, CSRP1, MCCC1, HEG1, COL4A2, COL1A2, SERPINE2, SOX2, IDI1, HK2, TRIB1, TNK2, CXCL12, PCSK1N, TSPAN9, PPIC, LPP, TIMP4, SOCS2, TANC1, DHRS3, ANXA3, TCL1B, SLC16A10, PLPP1, BCAT1, TPST2, RENBP, ZSWIM6, RAB15, PRAME, PPIA, SLCO2A1, ADI1, CD70, ECHDC2, RHPN2, LUC7L3, STAT2, GJA1, DHCR24, HEY2, ALKAL2, CFLAR, NBPF20, GSTA4, SPRY2, HAS3, DNMT3B, PSPH, OSBPL3, CCNA1, HPCAL1, TPM1, TNFRSF12A, SLITRK2, LDLR, SURF6, FOXA3, SPP1, MSRB2, SMOX, CDH4, FAR2, NES, ASIC1, WWC1, RNF214, FBLN5, S100A16, SAT1, PPP1R16B, CRISPLD2, FLOT2, TMEM132D, FARP1, EFHD1, TSPAN18, PSD3, TRIB3, GPX2, HABP4, EFEMP1, TAGLN, MXD4, PROCR, TERF1, PVR, SDC2, ACSS2, CXCL14, ITLN2, ITPKB, PRDM14, OLFM1, TSHZ3, JADE1, AGRN, CCND1, GPNMB, PLCD1, TFAP2A, PCLAF, FAM20C, OTX1, SUN2, ALDH2, CTNNAL1, ACSF2, ANKMY2, ARHGAP28, CXCR4, ZIC3, ARID5B, NODAL, ARRB1
Column: pgen.1005415.s008.xlsx-G_-_samples_differences-Unnamed_12

Genes (112): FTH1, PAOX, OSBPL1A, YPEL1, YDJC, TUBA1A, TJP3, AFAP1, GSTO2, ELMO1, MACROH2A2, LAMP1, GSTA2, ABHD12, FBN3, UCP2, PI4KA, TMEM106C, DEGS1, CAT, LCLAT1, TMCO1, TACC1, CD151, HDGF, TFDP1, CCNO, MSRA, CTXN1, ISG15, DMRT1, ID1, TMEM150A, SOX18, DCTN5, MZF1, TNFRSF10B, CABLES1, SPATS2L, ITPRIP, TCP1, ULBP1, ZNF664, PPM1F, DSTYK, NQO1, BPNT2, PPA2, MAPK13, DNLZ, ZNF512, SCG5, CACNB2, SUSD2, TMTC4, ADGRL2, WTIP, SLF1, TCEA1, HDHD5, ZFYVE21, USP3, FZD3, CCAR2, CHST7, TOP3B, SLC25A16, ACVR1, UBE2L3, PYGB, DPYSL2, MECOM, RGS4, CEBPD, SIK1, NANOS3, SDF2L1, IGFBP7, ADA2, MYADM, KLF4, CAP2, SNU13, MAPK1, TCEAL3, WASL, NENF, HORMAD1, PLEKHG4, TMEM43, AZIN1, LONRF1, CNOT7, SH2D4A, RTN4R, PMP22, ATP5F1E, YTHDF1, GTSF1, RSPH10B, VPS37A, NPFFR2, UBE2Q2, CBS, CYB5R2, ITGB5, SRSF8, DPEP3, DCTN6, PIPOX, SORBS3, DDAH2
Column: pgen.1005415.s008.xlsx-G_-_samples_differences-common_in_all_2102EP_samples_wo_TCam-2_6w

Genes (427): MYO1B, CERS6, EIPR1, H2AC20, GRHPR, TNS3, SIGLEC12, KCNG1, ATF3, ASPM, SLC25A44, STARD10, ANLN, TMEM41A, PREP, HNRNPUL1, HMGCR, PCED1A, ALDH7A1, POTEF, ANKRD36B, RABGAP1, EDEM1, PRR11, PCM1, FEZ2, CLIP1, ZC3H11B, RUFY3, DNAJB11, DCBLD2, CAVIN1, SUCLA2, PTK2, CYRIB, TOMM5, GTF2E2, HSPE1, RBMY1A1, ENTPD6, COMMD3, CST3, RALY, FAM171A1, PON2, DESI2, DBNDD1, CTDSP2, AP3M2, EIF2AK2, SLC16A5, IL4R, DENND10, ATP9A, NDUFA3, ADAM8, PFKL, DKK3, MOB4, RAB3B, WTAP, ARHGEF10, NDUFAF3, METTL5, IPO9, TRIP6, NUCKS1, POU5F1B, VPS28, CORO1B, LZTR1, EXD2, NBPF3, STRADA, STAT1, TWSG1, GCA, STK24, UBQLN4, MYL9, IL10RB, NUAK1, NRCAM, ZNF135, ARHGEF7, CRELD1, SERPINB9, GLDC, PKP4, SYT7, PSAP, HNRNPUL2, GFPT1, TBCD, YPEL5, HSPH1, PTMA, F2R, SLK, PLD3, NBPF11, SNRNP27, BMPR2, HSD17B11, NME1-NME2, CYP2S1, TIA1, SENP6, CALM1, DYNC1H1, CFP, CCP110, LPAR2, GNAS, GMEB2, SCRIB, KLRB1, AHCY, HIC2, HTATIP2, IFNGR2, POGLUT3, DPY19L4, PTOV1, RGPD8, IER5, FHOD1, PLXNA1, SPSB2, SUMO3, DCN, UBXN2B, PROS1, RPN1, PRKCI, PLTP, MTHFD2, TMEM160, TYRO3, RNF144A, AHCTF1, DCK, NAGK, DYNLRB1, LHPP, SGK1, CDC50A, CDCA2, ACTN1, MGMT, ALDH1A3, ERMP1, MITD1, DDHD2, MGAT1, ECHS1, H1-10, YWHAZ, LRBA, PHGDH, SOWAHC, NUSAP1, CARS1, SLC3A2, ACTR2, RCN2, DGCR6L, RAB3IP, DYNC1I2, RBPMS, INTS9, ARGLU1, NAXE, ZNF532, DGCR6, ZNF217, TPX2, ACTB, HNRNPA2B1, CILK1, CPNE8, STAU2, SLC35D2, ITGB1, UPF3A, SIPA1L2, GALNT6, TMBIM6, DHTKD1, PCCB, NCKAP1, LAMP2, PPFIBP1, PCYOX1, TMEM185B, FNDC3B, CAPNS1, TP53INP1, XRN2, OPLAH, EFR3A, ERI1, PTTG1IP, CPNE1, TCP11L1, DERL1, FZD6, FGF13, AGO2, DVL3, CDC25B, TGFBR3, ERICH1, TARBP1, PRDX6, EHBP1, SLC38A1, PSENEN, EGFR, RNF11, PTAR1, MAP4K4, NUMB, CLIC4, TSEN15, RBPJ, KIFAP3, KNTC1, MCM8, NFKB2, IARS1, PATJ, DCTN3, CMTM3, GGH, PPP1CA, PAK2, SPTAN1, BLCAP, RGPD2, ANP32B, TRAM2, CEBPG, DSTN, HLTF, TRPC6, PTDSS1, H3-3A, CCNE2, LANCL1, ACAP2, PPP6R2, ATP2A2, RALB, COPB2, TMEM14A, SCARB2, SERPINH1, ABHD8, EEF1G, LIM2, ZMAT3, USP34, RCN1, ACTR3, FLNB, MTA1, TGOLN2, TET1, COLGALT1, BAIAP2L1, TRAF3IP2, PIAS3, SH3YL1, FAM20B, COPG1, SARAF, PRKDC, SLC7A5, LY6E, DTD1, CHMP2A, RBMS1, ULK1, SEMA6A, NUTF2, TM9SF4, NCOA6, TOP2B, FAM89A, SLC2A8, SMARCA2, TSEN34, NKD2, MYO6, CCNG2, XPR1, GMPS, NFE2L1, RAD21, KLHL9, HSPA2, CRTAP, BTG3, NECTIN2, TM9SF2, DCTD, NCK2, CERT1, SLC9D1, CPVL, RUFY1, DCTN1, ERC1, CCNG1, ACVR1B, CTTN, SQLE, PIK3C2A, GLB1, PMM1, IGF2BP3, CKAP5, PODXL, ASMTL, MDC1, IRAK1BP1, MAD1L1, AEN, RTN4, RTN3, PBK, CBFB, LRRCC1, TUBB3, TUBB6, SPIDR, EPRS1, RGPD1, SMC4, DAG1, BZW2, INTS8, LRRC41, ITGA6, STK3, CNN2, CD47, ARPC5, PCID2, SUMF1, TSPAN4, POLR2J2, PPP1R18, CDH3, DEF8, ANKRD11, ZNF69, RYK, CHAMP1, AGAP6, MARCKS, TPR, ZNF337, CEP295, ATP6V1B2, ARPC1A, UPK3BL1, ARHGAP1, ZMYND11, HMGB2, F11R, AP3M1, CD46, TTC31, SNTB2, LPCAT1, CARD11, ACAD11, CMIP, DCP2, WEE1, NISCH, NAB1, REEP5, CTSB, ANKRD20A1, PITPNM1, ATP6AP1, ENOSF1, GLTP, SKA2, PTPN13, TK1, TMEM50B, SEC23B, SIRPA, ZC3H3, KDELR2, LSM14A, ZSWIM4, MELK, NPC2, ARFGEF1, ZDHHC6, ATAD2, SRGAP2, CHCHD7, ZFP64, GTF3C3, ATXN2, MYO10, PCMTD1, CDK5RAP2, PPP4R3B, CALD1, METRNL, TTC17, RNF145, ANKRD17, ALS2, MFAP5, CLSTN1, MTHFD1L, OCIAD2, FN3KRP, ZNF672
Column: pgen.1005415.s008.xlsx-G_-_samples_differences-common_in_2102EP_4w_8w_wo_TCam-2_6w

Genes (94): TRIM13, PRRC2B, SLC16A3, SP3, AARS1, VANGL2, GLRX2, TJP2, PCK2, CHRNA5, MT1M, GALNT3, SNRK, STX6, TMEM131, NUMA1, NFE2L2, ITPRIPL2, DENR, ABCB10, TJP1, ESRP1, KPNA3, MINDY1, TMEM17, ATP6V1H, NCBP2, NUP133, FAM120AOS, PRNP, SLC37A1, TM6SF1, FKBP14, RBM14, ZNF14, SLC2A1, ZNF451, CUX1, FYCO1, KLF11, PLAG1, PRKAR1A, SPTBN1, PABPC1L, NNAT, GRIPAP1, RRM2, RBL2, PCNT, OCIAD1, ZNF549, ADSS2, RHOU, PYCR1, CSRNP2, PRKCB, SLC39A14, BNIP3, FLNC, BTBD3, SGK1, CEP192, MBD4, GRK5, CMKLR2, TTYH3, QRFPR, AGAP4, NAPB, AARS2, TCEAL2, TMEM181, XRCC2, EFNB2, FMC1, CDK10, OGT, COXFA4L2, BFAR, SENP2, UBA5, HNRNPU, SLC7A1, AP2M1, ENC1, MRPS27, ZNF483, PYGL, SETD2, BLZF1, F2RL1, EXO5, LTBR, DMC1
Column: pgen.1005415.s008.xlsx-G_-_samples_differences-only_2102EP_4w_wo_TCam-2_6w

Genes (468): GANAB, SLC41A3, RPS23, MTMR3, GALC, UBAC2, EFNA1, ZNF467, NUCB1, SLC52A2, FAM3A, PRRX2, DCAF7, NUDT1, CASP2, RBM23, NOL7, PRDX5, PGK2, UQCRB, ANKRD36, CCDC106, COPE, CDKN2D, TRIM28, ZNF264, CYB5R3, ERGIC3, FOXO4, MRPL23, CTSV, DNAJB1, ASPSCR1, G6PD, WBP1, BTF3L4, CLTB, COX17, NAP1L4, UBQLN2, CHCHD6, NDUFA12, DHCR7, STOM, CSH2, GYG2, PUF60, BOLA2, DEDD2, HMGCS1, CCDC102A, MRPL13, SIGIRR, IMPA2, GPAA1, ATG4B, MARCHF2, RFXANK, D2HGDH, ZC2HC1A, CDC14B, ALKBH6, NDUFB6, TRPT1, RASSF7, AP3D1, ACTL6A, APH1A, PFKM, ALKBH7, ARPC3, ERP29, SNX10, HAX1, CLPTM1L, PPDPF, ANAPC11, FAIM, LDOC1, PLSCR3, ACBD6, FBXL12, HLA-E, SPARCL1, GLG1, UBE2E3, AKR1B1, PTS, HSD17B12, ALYREF, B3GNT6, SMG5, NUP62, TRAM1, EVL, RFC4, TMSB10, NDUFS8, PATE2, GNAI2, TLE5, PDE9A, PAGE4, UBE2V2, RUVBL1, UBA5, ATP6V1E1, PXDN, VAMP8, CTNNA1, FBXO5, TUFT1, HAND1, FBXO45, STT3B, CIAO2B, FBXW11, RUVBL2, POTEM, CPNE3, COX6B1, DGUOK, TATDN1, SLC25A23, SOX15, MCUR1, RPRD1A, VEZF1, POLR2I, LMNB2, TINF2, VPS41, PEA15, ZNF74, PPP2R5C, CSRNP1, UNC119, APRT, PMF1, WWP1, KPNA2, POLR2J3, SELENOT, MOB1B, H2AC19, P4HB, PLK1, PPP1R2, PATL1, BCL2L12, NEDD8, GGPS1, NR2F6, CAPN1, EIF3H, PIN1, PSMA6, SSNA1, WDR18, ZWINT, DCXR, CMTM4, SKP1, TMEM134, PALM, HADH, CNIH4, ISL1, ABCC4, MRPL43, NDUFS4, CCT7, S100A10, MRPS11, SLITRK4, RNF216, RING1, MICB, HNRNPH3, POU5F1, CPSF1, IER3, RBM4, WDR1, CANX, PHF19, CDK2AP1, PTDSS2, FNTA, ZSCAN18, MRPL34, SACK1D, YEATS2, ARL2, RPRD2, ELOC, KCNK12, CETN2, COQ10B, GOLPH3L, GALK1, CHMP5, LRRN1, G3BP2, ACTN4, PDCD10, LRCH3, TSPYL1, PRKX, SNX3, USP39, TSG101, PSMC3, DDRGK1, SPHK2, SNF8, SACK1H, YWHAB, GIPC1, H2AC25, KIFC1, DYRK1A, IMPDH1, TBCB, NME4, B3GNT2, PRMT1, SEC61A1, SERP1, MTPN, HAGH, GCNT1, UBXN2A, JMJD8, ANAPC13, ARF1, RBMX, UFC1, CER1, EXOSC7, TSHZ1, TYK2, TPRKB, IGF2BP2, TMEM109, GRINA, ACAT1, ZNF83, EXOSC8, NR2C2AP, HAT1, HSPD1, VEGFB, RNF181, CNPY3, GPS1, ARL2BP, ZYX, SDHA, DHX9, ACAP2, DMAC2, RPS27L, SLC25A43, TOMM20, ATP8B2, RANBP1, EML3, SPATA7, STARD7, MYL11, RNF144A, PPP1R7, PDCD6, PAM, RPL8, GDI1, WBP2, LYPLA1, SCAND1, H4C12, TAX1BP3, MDK, ARV1, PHKB, CD9, EEF1D, STX5, KIAA1191, TUBB, CYC1, RAP2A, ATP1B3, CD81, BLTP3A, ITGB1BP1, MTA2, DYNC2LI1, MGST2, MRFAP1, JPT1, NDUFB3, JTB, ZDHHC13, UROS, CHMP4B, BTG1, CD63, CFAP36, ACTG1, EGLN2, MVD, PLEKHA1, FDPS, TFG, DDX59, BIRC2, POLB, FASN, PCBD1, PNKP, MRPL24, MAPK3, THOC3, BAG3, TNNT1, LSS, ENTREP3, ERRFI1, SCYL1, PEDS1, CDK2, SIVA1, GNG10, UBE2H, ACO1, LIMS1, LEMD2, ZNF33B, HNRNPAB, ATP5MC2, COX7A2, CDKN3, SMYD3, TRIOBP, STK39, TFRC, RNF7, KANK3, HOXC8, TMED2, EBP, TYSND1, U2SURP, DHX32, MARCHF7, ENSA, ARPC4, CDC16, SAC3D1, LMTK3, CSTB, ACP1, KIF23, GLRX5, PSMG2, MPDZ, MND1, SRP54, LRRC23, DCAF12, COMMD6, ZFAND6, PAF1, VAV2, RPS6KB2, TMEM97, BMPR1A, TPI1, ING1, FRYL, MAP4K1, RAB40C, PYCARD, KIAA0513, CORO1C, DDB1, FOXK1, COPA, MAP3K6, AKIRIN1, AURKA, DIDO1, GRK2, RPL22, UBE2C, FRMD8, ZBTB22, KIF20A, NFIX, LRPAP1, EIF5, TGIF1, ZNF696, WFS1, WDR54, CWC27, FAM9C, XYLT2, CHPT1, NDUFA11, MTIF2, GSTP1, ODC1, DLGAP5, TRAPPC12, AP1M1, EPCAM, RAB5B, RBM42, CCNB1, ATP6V1A, TBC1D9B, DAZAP2, EEF1B2, RAB2A, TRNP1, SIX4, TMEM126A, SGCE, SPG21, DBNL, TUBB4B, MCRIP1, MMP9, FNBP1L, MTMR9, DECR1, STAU1, POLE4, BCL7C, IRX2, RPL39L, IGF2R, FANCG, TAX1BP1, PLAAT3, RIC8A, RANBP3, MRPL41, SRP14, CORO1A, EPN1, SLC25A1, PIGT, NME2, SNX4, RPA1, SPINT2, FBXL18, MED10, KTN1, PICALM, SPC24, INTS1, HNRNPLL, CDH1, PPP1R15A
Column: pgen.1005415.s008.xlsx-G_-_samples_differences-only_2102EP_8w_woTCam-2_6w

Genes (57): ASAP3, DOCK11, SPRY2, CRABP1, HDGFL1, TMEM154, PROCR, TTYH1, CCND1, EMP3, CYP26A1, HAS3, QPCT, CXCL12, PTH1R, IFITM1, TNFRSF12A, S100A16, MRS2, LRCH4, GABRB3, ABCA1, SMOX, RNF214, SFRP2, HK2, DACT1, DLK1, EEF2K, MYC, SH2B3, PRAG1, SMAD7, RGS2, LRFN5, PLIN2, FZD7, GH1, TMEFF2, FLOT2, PRPH, PRDM14, ZNF280B, ASH2L, DUSP5, DCAF4, SLC1A3, TRIB1, KHDC1L, ZIC3, COL7A1, FOS, FGF2, CCNA1, JUN, LMNB1, PLAU
Column: pgen.1005415.s008.xlsx-G_-_samples_differences-only_TCam-2_6w_wo_2102EP_samples

Genes (138): SHISA2, GSR, GDF15, GALE, BMP4, NAA38, REEP6, ARSL, PIGF, NLRP4, PEG3, PCSK9, HPRT1, ZSWIM7, RPRML, RIT2, CLCNKA, CYB5D1, GABARAPL1, VAMP1, MYO18A, TST, TRIM60, TMEM47, B9D1, GLA, CRMP1, TCEAL9, TXNIP, EPDR1, CRLF3, WFDC2, TMEM98, LIN28A, ATF6, WDHD1, IL13RA2, HS3ST3A1, CHEK2, TAP1, TSPYL5, ETV4, GSN, VSNL1, ALDOC, DIAPH2, ACSL4, PCDH19, RAC2, HOXD1, CLEC4D, TAGLN3, TFPI, PCED1B, BBS9, ARG1, SRPX, EPHX3, ARMCX1, RAB38, SPOCK1, MAD2L2, PHTF1, DCLK1, ENO3, CAVIN3, PPM1H, CKMT1A, ADAM19, MLLT11, EXTL2, DNAJA4, AGL, UCHL1, ETV5, SERF1B, TMC6, DPYSL4, SFT2D1, AASS, ZNF322, MT1F, SERPINB6, NTS, S100A4, FAM162B, HK1, SHPK, CD79B, AUTS2, RAB17, CDK6, MAP2K3, ACADVL, MFGE8, TTC19, ARMCX2, PDZD4, ITPRID1, NOCT, P4HA2, GPN2, SNX7, USP44, CD52, PFAS, IFI6, TXNDC17, RIPOR1, ETFRF1, IAH1, REXO2, PFKFB4, CXCL16, HMGN4, MAP3K8, B2M, PKIB, NLRP7, SCG2, UBE2G1, RFC2, KCNK1, TCEAL4, ONECUT2, PELP1, TCEAL8, NEBL, SLC7A3, RPL10L, GNE, PIMREG, HMGN5, FADS1, BARX1, CRIPTO, LITAF, CMBL
Column: pgen.1005415.s008.xlsx-G_-_samples_differences-only_21012EP_in_vitro_wo_TCam-2_6w

Paper: PMC4520454 (part 2 of 3)
